Paper: PMC11349083
Gene lists read by software from the paper's tables and supplementary files (Rummagene). Names were converted to human gene symbols, whatever the organism studied; row order is not kept.

Column: v1.xml-Table_2-Gene
Genes (14): COL4A2, COL4A3, COL4A4, COL4A5, COL4A6, FBN1, ITIH5, LAMA5, LAMB1, LAMC1, LOXL1, NTN1, TIMP3, VTN
